Paper: PMC12540820
Source: Rummagene, which extracts columns of genes from supplementary tables. Genes are given as human symbols even where the study used another organism, and not in the table's order.

Column: 41598_2025_Article_2858.nxml-Table_8-Gene_symbol
Genes (11): AKT1 APP AR CXCR4 EGFR EP300 HIF1A HSP90AA1 PPARG STAT3 TLR4

Column: 41598_2025_2858_MOESM1_ESM.xlsx-Table_S4-Unnamed_1
Genes (21): AKT1 ALOX5 APP BACE1 CETP CYP19A1 EGFR EP300 F3 GLO1 HSD11B1 HSD17B3 HTR1A MAOA NFE2L2 PPARG PTGES PTGS1 STAT3 TLR9 TOP2A

Column: 41598_2025_2858_MOESM1_ESM.xlsx-Table_S6-Table_6_Tables_of_Genes_Associated_with_Multidrug_Resistance_Cancer_from_the_GeneCards_Page
Genes (1730): A2M AADAC ABCA1 ABCA10 ABCA2 ABCA3 ABCA4 ABCA5 ABCA6 ABCA8 ABCB1 ABCB10 ABCB11 ABCB4 ABCB5 ABCB6 ABCB7 ABCB8 ABCB9 ABCC1 ABCC10 ABCC11 ABCC12 ABCC2 ABCC3 ABCC4 ABCC5 ABCC6 ABCC8 ABCC9 ABCD1 ABCD3 ABCE1 ABCF1 ABCF2 ABCG1 ABCG2 ABCG4 ABCG5 ABCG8 ABL1 ACADVL ACE ACHE ACP1 ACSL4 ACTA1 ACTB ACTC1 ACTG1 ADA ADA2 ADAM17 ADAM22 ADAM9 ADAR ADCY10 ADCYAP1 ADGRG1 ADH1B ADNP ADORA3 ADPRH AFP AGPAT2 AGPS AGT AGTR1 AGXT AHCY AHCYL1 AHI1 AHR AIFM1 AKR1A1 AKR1B1 AKR1B10 AKR1C2 AKR7A2 AKR7A3 AKR7L AKT1 AKT2 ALB ALDH1A1 ALDH1B1 ALDH3A1 ALDH9A1 ALG9 ALOX12 ALOX5 ALOX5AP ALPL AMD1 AMFR ANGPT1 ANKMY1 ANPEP ANXA1 ANXA2 ANXA5 AOC1 AP2M1 APAF1 APC APCS APEX1 APOA1 APOB APOE APOM APP AQP1 AQP3 AQP5 AQP7 AQP9 AR ARF4 ARID1A ARNT ARRB2 AS3MT ASCL2 ASIC1 ASIC5 ASNS ASS1 ATF4 ATG5 ATG7 ATM ATOX1 ATP1A1 ATP2A1 ATP2A3 ATP2B4 ATP5F1A ATP5F1B ATP5F1E ATP5PB ATP7A ATP7B ATP8A1 ATP8B1 ATR AURKA AURKB AVEN AVP AXDND1 AXL AZU1 B2M B4GALT1 B4GALT5 B4GALT6 BAALC BAD BAG1 BAG3 BAK1 BATF2 BAX BBC3 BCAP29 BCL2 BCL2A1 BCL2L1 BCL2L11 BCL6 BCLAF1 BCR BDNF BECN1 BEX1 BHLHE40 BID BIRC2 BIRC3 BIRC5 BIRC6 BIRC7 BLACAT1 BLM BLTP1 BLVRA BMAL1 BMI1 BMP2 BMX BOK BPI BPIFA1 BRAF BRCA1 BSG BTK C10orf88 C1orf74 C5AR1 CA12 CA9 CABIN1 CACUL1 CACYBP CADM1 CALM1 CALR CAMP CANT1 CANX CAPG CAPRIN2 CARD8 CARD9 CASP10 CASP2 CASP3 CASP5 CASP6 CASP7 CASP8 CASP9 CAT CAV1 CAV2 CAVIN1 CBFB CBLB CBS CCDC88C CCK CCL14 CCL15 CCL16 CCL18 CCL2 CCL20 CCL23 CCL24 CCL3 CCL4 CCL5 CCL8 CCN1 CCN2 CCN3 CCNA1 CCNB1 CCND1 CCNE1 CCNG1 CCNP CCNT1 CCR1 CCR5 CCR7 CCR9 CCT2 CCT5 CD14 CD2 CD209 CD24 CD274 CD28 CD33 CD34 CD38 CD4 CD40 CD40LG CD44 CD46 CD58 CD63 CD69 CD7 CD74 CD79A CD80 CD84 CD86 CD8A CD8B CD9 CDA CDC16 CDC25A CDC25C CDC27 CDC42 CDH1 CDH2 CDH5 CDK1 CDK12 CDK2 CDK6 CDKN1A CDKN1B CDKN2A CDKN2B CDKN3 CDX2 CEACAM4 CEACAM5 CEBPB CEBPD CEP20 CEP72 CERS2 CERS6 CES1 CES2 CETP CFH CFL1 CFLAR CFTR CGA CGB3 CGB5 CGB7 CHD1L CHEK1 CHEK2 CHI3L1 CHI3L2 CHKA CHM CHML CHN2 CHRM1 CHST5 CHUK CIAPIN1 CIITA CIP2A CKS1B CLCN3 CLDN2 CLEC12A CLEC3A CLEC7A CLIC1 CLK1 CLOCK CLTC CLU CMA1 CNDP2 CNR1 CNR2 CNTF CNTN1 COL4A1 COMT COPA COPB1 COPS5 COPS6 COQ8B COX5A CPQ CPS1 CR1 CRADD CRAT CRBN CREB1 CREBBP CRH CRIM1 CRKL CROT CRP CSF1 CSF1R CSF2 CSF3 CSF3R CSNK2A1 CSNK2A2 CSPG4 CST3 CTBP1 CTNNB1 CTPS1 CTSB CTSD CTSL CUL4A CUX1 CX3CR1 CXADR CXCL10 CXCL12 CXCL14 CXCL8 CXCR1 CXCR2 CXCR4 CYBA CYC1 CYCS CYP17A1 CYP19A1 CYP1A1 CYP1A2 CYP1B1 CYP27A1 CYP2A6 CYP2B6 CYP2C19 CYP2C8 CYP2C9 CYP2D6 CYP2E1 CYP2U1 CYP3A4 CYP3A5 CYP3A7 CYP46A1 CYP4A11 CYP4B1 CYP4F2 CYP51A1 CYP7A1 CYP8B1 CYSLTR1 DAAM2 DAPK2 DAPK3 DARS1 DCDC2 DCK DCSTAMP DCTD DCTPP1 DDIT3 DDN DDX5 DDX53 DEFA1 DEFA3 DEFA5 DEFB1 DEFB103A DEFB103B DEFB110 DEFB4A DES DGUOK DHDH DHFR DHPS DHX9 DIABLO DKK3 DLG4 DMTF1 DNAAF4 DNAH8 DNAJC15 DNASE1 DNM1 DNMT1 DNMT3A DNMT3B DNTT DPP4 DPP6 DPP8 DPP9 DPYD DRD2 DRD3 DSE DTYMK DUSP1 DUSP19 DVL3 DYNC2LI1 E2F1 E2F4 EAPP EBP EDN1 EDNRA EEF1A1 EEF2 EFEMP1 EFHD2 EFNB3 EGF EGFR EGR1 EIF2AK3 EIF2S1 EIF3G EIF4A1 EIF4E EIF4EBP1 EIF5A ELAPOR1 ELAVL1 ELF3 ELN EMB ENO1 ENO2 ENPP1 ENTPD1 ENTPD5 EP300 EPAS1 EPCAM EPHA2 EPHA3 EPHX1 EPHX2 EPRS1 EPS8 ERAS ERBB2 ERBB3 ERCC1 ERCC2 ERCC3 ERCC4 ERCC5 ERLIN2 ESR1 ESR2 ESRRB ESX1 ETS1 ETS2 ETV4 ETV6 EXO1 EXOSC8 EZH2 EZR F10 F7 FABP5 FABP6 FADD FAM168A FANCA FANCD2 FAS FASLG FASN FBXO21 FBXW7 FDPS FDXR FECH FGA FGD4 FGF1 FGF10 FGF19 FGF2 FGF3 FGF4 FGF6 FGFR1 FGFR2 FGFRL1 FHIT FHL3 FKBP10 FKBP1A FLOT1 FLT3 FN3K FN3KRP FNDC5 FOLR1 FOS FOSL1 FOXA2 FOXC1 FOXC2 FOXK1 FOXM1 FOXO1 FOXO3 FOXP3 FPGS FPR1 FRMD5 FSCN1 FSIP1 FTSJ1 FUBP1 FUT1 FUT4 FUT6 FUT8 FZD1 FZD3 FZD7 G6PD GADD45A GAK GAL GALE GALNT4 GAPDH GART GAS1 GAS6 GAST GBA1 GCA GCG GCK GCKR GCLC GCLM GCN1 GDA GDI2 GET1 GFAP GFPT1 GGCX GGH GGPS1 GGT1 GGT5 GHR GIT2 GJA1 GJB1 GLI1 GLI2 GLIS3 GLO1 GLRX GLRX2 GLS GLUD1 GLUL GLYATL1 GNLY GNMT GNPTG GNRH1 GOPC GP1BA GPC3 GPER1 GPM6A GPR55 GPT GPX1 GPX2 GPX3 GPX5 GPX6 GPX7 GRP GSK3B GSN GSR GSS GSTA1 GSTA2 GSTA3 GSTA4 GSTA5 GSTM1 GSTM2 GSTM3 GSTM4 GSTM5 GSTO1 GSTO2 GSTP1 GSTT1 GSTT2 GSTZ1 GTSE1 GUCA2A GUCY2D GUSB GZMB H1-2 H2AX H2BC12L H2BC21 H3C14 H6PD HADHA HBEGF HCK HDAC1 HDAC2 HDAC3 HDAC5 HDAC6 HDAC9 HES1 HESX1 HEXA HEXB HGF HIF1A HIPK2 HIPK3 HIRA HLA-A HLA-B HLA-C HLA-DQA1 HLA-DRB1 HLA-E HLF HMGA2 HMGB1 HMGCR HMGN5 HMOX1 HMOX2 HNF1A HNF1B HNF4A HNMT HNRNPA2B1 HOXA1 HOXA10 HOXA4 HOXA5 HOXA9 HOXB4 HOXC6 HP HPGD HPRT1 HRAS HRH1 HSD17B4 HSD17B8 HSF1 HSP90AA1 HSP90AB1 HSP90B1 HSPA1A HSPA1L HSPA4 HSPA5 HSPA8 HSPB1 HSPB2 HSPD1 HSPG2 HTN3 HTR2C HTR3C HTR3D HTRA1 HTT IBSP ICAM1 ICAM3 ID4 IDH1 IER3 IFNA1 IFNA2 IFNB1 IFNG IFNGR1 IGF1R IGF2BP1 IGF2R IGFBP5 IGH IKBKB IKBKE IKBKG IKZF1 IL10 IL12B IL12RB1 IL13 IL15 IL17A IL18 IL18R1 IL1A IL1B IL1RN IL2 IL23A IL23R IL24 IL2RA IL2RG IL3 IL4 IL6 IL6R IL6ST ILK IMPDH1 IMPDH2 ING4 INHA INHBA INS INTS3 IPO5 IRF1 IRF3 IRS1 ISG20 ITGA1 ITGA2 ITGA3 ITGA4 ITGA5 ITGA6 ITGAV ITGB1 ITGB2 ITGB3 ITPA JAK2 JUN JUNB KAT5 KAT7 KCNA3 KCNA5 KCNAB1 KCNAB2 KCNAB3 KCNH1 KCNH2 KCNJ11 KCNJ2 KCNJ5 KCNMA1 KCNQ2 KDM1A KDM5C KDR KEAP1 KIAA0319 KIF16B KIF4A KIF5B KIR2DL1 KIT KITLG KLF17 KLF4 KLF5 KLK3 KLRB1 KLRK1 KMT2A KPNA1 KPNA2 KRAS KRT1 KRT14 KRT18 KRT19 KRT7 KRT8 KSR1 L1CAM LACTB LAMB2 LAMP2 LANCL2 LAP3 LAPTM4B LARS1 LBP LBR LCN2 LDLR LEP LGALS1 LGALS3 LGALS9 LGMN LIG4 LIMK1 LIMS1 LIPA LNX1 LPA LPL LRIG1 LRMDA LRP1 LRPPRC LRRK2 LTA4H LTB4R2 LTC4S LTF LUC7L3 LY9 LYN MAD2L1 MAEL MAF MAGEA3 MAOA MAP2 MAP2K1 MAP2K4 MAP3K1 MAP4 MAP4K3 MAPK1 MAPK10 MAPK12 MAPK14 MAPK3 MAPK7 MAPK8 MAPK9 MAPT MARCHF8 MARCKS MARCKSL1 MASP1 MASP2 MBD1 MBD2 MBD4 MBL2 MCCC1 MCL1 MCM7 MCOLN1 MCRS1 MCTS1 MDK MDM2 MDM4 MECP2 MED1 MED15 MEFV MEIS1 MET METTL3 MGAT5 MGMT MGP MGST1 MIA MIA3 MICA MICB MKI67 MLH1 MMP1 MMP10 MMP12 MMP2 MMP9 MN1 MPG MPO MPP1 MRPL24 MRPS28 MRPS34 MRS2 MSBP1 MSH2 MSH3 MSH6 MSLN MSMB MSMO1 MSN MSRA MSX2 MT-ND2 MT1G MT1X MT2A MTDH MTHFD1 MTHFR MTOR MTR MTRR MTTP MUC1 MUC2 MUC4 MVP MYB MYC MYCN MYDGF MYH11 MYO5B MYO9B MYOD1 MYOM2 NADK NAGA NAGLU NAIP NAMPT NANOG NANS NARS1 NAT1 NAT10 NAT2 NBN NBPF14 NCAM1 NCOA3 NCOA6 NCOR1 NCOR2 NDC80 NDOR1 NDRG1 NDUFS4 NEDD4 NEFL NES NEU1 NFE2L2 NFIL3 NFKB1 NFYA NFYB NGDN NGF NHERF1 NHERF2 NKX2-5 NKX2-8 NLRP2 NLRP3 NME1 NOB1 NOD1 NOD2 NOLC1 NOMO1 NOS2 NOS3 NOTCH1 NOTCH2 NOTCH3 NOTCH4 NPC1 NPHS2 NPM1 NPPB NPPC NPY4R NQO1 NQO2 NR0B2 NR1H2 NR1H3 NR1H4 NR1I2 NR1I3 NR2E3 NR3C1 NR3C2 NR4A1 NR5A2 NRAS NRG1 NRL NRP1 NT5E NTF3 NTRK1 NTRK2 NUDT15 NUDT6 NUMA1 NUP98 NXF1 OAF OAT OAZ2 OCLN ODC1 OGG1 OMP ONECUT1 OPRD1 OPRM1 ORC2 ORM1 ORM2 OXA1L P2RX7 P3H2 P4HB PAK1 PAK4 PARG PARK7 PARL PARP1 PARP4 PATZ1 PAX2 PC PCDH10 PCDH19 PCGF2 PCNA PCNT PCSK9 PCTP PDCD1 PDCD2 PDCD4 PDE10A PDE3B PDE5A PDF PDGFRA PDGFRB PDIA3 PDLIM2 PDZK1 PEBP1 PECAM1 PER2 PEX5 PEX6 PGD PGK1 PGLYRP2 PGP PGPEP1 PGR PHB1 PHF19 PHGDH PIAS1 PIK3CA PIK3CB PIK3CG PIK3R1 PIM1 PIR PITX2 PKD1 PKHD1 PKM PLA2G6 PLAC8 PLAG1 PLAGL1 PLAU PLCB1 PLCB3 PLD1 PLD2 PLG PLK1 PMS1 PMS2 POLR1H POLR3K POMGNT2 PON1 POR POU2F1 POU5F1 PPARA PPARD PPARG PPAT PPIA PPIG PPP1R10 PPP1R15A PPP1R1B PPP1R9A PPP1R9B PPP2CB PPP2R3C PPP5C PRC1 PRDX2 PRDX4 PRDX5 PRDX6 PRF1 PRG2 PRKAA1 PRKCA PRKCB PRKCD PRKCE PRKCG PRKCH PRKCI PRKCQ PRKCZ PRKD2 PRKDC PRL PRMT1 PRNP PROM1 PROS1 PRP4K PRPF4 PRRX1 PRTN3 PSAT1 PSEN1 PSEN2 PSMB5 PSMC6 PSMD1 PSMD10 PSMD14 PSMD2 PTAFR PTEN PTGES PTGFR PTGR1 PTGS1 PTGS2 PTK2 PTK2B PTPA PTPN11 PTPN3 PTPRA PTX3 PYCARD PYGO2 QARS1 QNG1 RAB11A RAB4A RAB5A RAB6A RAB6C RAB9A RAC1 RAC2 RACK1 RAD51 RAD9A RAF1 RAG1 RALA RALBP1 RAPGEF3 RARA RARG RASSF1 RB1 RB1CC1 RBL1 RBL2 RBM15 RBM17 RBP4 RBPJ RBX1 RDX RECK RECQL4 REG4 RELA RELB REPS1 RFX1 RGS6 RHO RHOA RICTOR RNASE4 RNASE7 RNASEL RND3 RNF146 RNF2 RNMT ROCK2 ROMO1 ROR1 RORC RPA2 RPL17 RPL22 RPL23 RPL27A RPL3 RPL36 RPL4 RPL6 RPLP0 RPN2 RPRD1A RPS12 RPS13 RPS15A RPS28 RPS3 RPS6KA1 RPS6KB1 RPSA RPTOR RRM1 RRM2 RTN1 RTN3 RUNX1 RUNX2 RUNX3 RXRA RXRB RXRG RYR1 RYR2 S100A12 S100A3 S100A4 S100A9 S100B S100P S1PR1 SART3 SAT1 SATB1 SCG5 SCGB1A1 SCN1A SCN2A SCN3A SCN5A SCP2 SEC14L2 SEC31A SELE SELL SELP SEMA3C SEMA7A SERINC1 SERINC2 SERINC3 SERINC5 SERPINA1 SERPINB5 SERPINC1 SERPINE1 SETD2 SF3B1 SFN SFRP5 SFTPD SGCB SGMS1 SGMS2 SGO1 SH3GL1 SHC3 SHH SHMT1 SIRT1 SIRT2 SIRT5 SIVA1 SKA1 SKP2 SLC10A1 SLC10A2 SLC11A1 SLC13A3 SLC13A5 SLC15A1 SLC15A2 SLC16A1 SLC16A4 SLC17A1 SLC17A5 SLC18A1 SLC18A2 SLC19A1 SLC1A1 SLC20A2 SLC22A1 SLC22A11 SLC22A12 SLC22A2 SLC22A3 SLC22A4 SLC22A5 SLC22A6 SLC22A7 SLC22A8 SLC25A17 SLC25A22 SLC25A37 SLC28A1 SLC28A2 SLC28A3 SLC29A1 SLC29A2 SLC29A3 SLC29A4 SLC2A1 SLC2A3 SLC2A6 SLC31A1 SLC34A2 SLC35A2 SLC38A4 SLC39A8 SLC43A3 SLC47A1 SLC47A2 SLC4A1 SLC4A2 SLC4A4 SLC51A SLC51B SLC52A2 SLC5A5 SLC5A6 SLC5A7 SLC67A1 SLC75A1 SLC7A1 SLC7A11 SLC7A2 SLC7A5 SLC7A8 SLC8A1 SLC9A6 SLCO1A2 SLCO1B1 SLCO1B3 SLCO1B3-SLCO1B7 SLCO1C1 SLCO2A1 SLCO2B1 SLCO3A1 SLCO4A1 SLCO4C1 SLCO6A1 SLURP1 SMAD3 SMAD4 SMARCA4 SMARCB1 SMO SMPD1 SNAI1 SNAI2 SNCA SND1 SNRPD2 SNRPD3 SNTA1 SNX27 SOD1 SOD2 SOD3 SORT1 SOX2 SOX9 SP1 SP3 SPHK1 SPHK2 SPINK1 SPP1 SPTAN1 SQLE SQSTM1 SRC SREBF1 SRGN SRI SRPK1 SSBP1 SSR2 SST SSTR2 ST3GAL1 ST3GAL4 ST3GAL5 ST7L ST8SIA4 ST8SIA6 STARD7 STAT1 STAT3 STAT5A STAT5B STAT6 STK4 STMN1 STOM STS SUCLG1 SULF2 SULT1A1 SULT1A2 SULT1A3 SULT1C2 SULT1E1 SYP TACR1 TACSTD2 TAGLN TAGLN2 TAP1 TAP2 TAS2R14 TAT TBC1D9 TBCE TBP TBXAS1 TCEAL9 TCF7 TCF7L2 TEK TEP1 TERF2 TERT TET1 TF TFAP2A TFEB TFF1 TFPI2 TFRC TGFA TGFB1 TGFB2 TGFBR2 TGM2 THBD THBS1 THBS2 THBS4 THOP1 THPO THY1 TIAL1 TIMP1 TIMP3 TJP1 TJP2 TK1 TKT TLR1 TLR2 TLR4 TLR6 TLR7 TLR9 TM4SF1 TMEM158 TMEM243 TMEM45A TMEM47 TMEM97 TMT1A TMT1B TNF TNFAIP3 TNFRSF10A TNFRSF10B TNFRSF10C TNFRSF10D TNFRSF11A TNFRSF11B TNFRSF12A TNFRSF1A TNFRSF6B TNFSF10 TNFSF11 TNFSF12 TNFSF9 TNIP3 TNKS TNNT2 TOP1 TOP2A TOP2B TP53 TP63 TP73 TPI1 TPMT TPT1 TRAF3 TRAP1 TRAPPC9 TRIAP1 TRIB1 TRIB2 TRIM11 TRIM22 TRIP6 TRPC5 TRPM2 TRPM8 TRPS1 TRPV1 TSC1 TSC2 TSG101 TSPAN5 TSPAN8 TSPO TST TTPA TUB TUBA1B TUBB TUBB1 TUBB2B TUBB3 TUBB4A TUBB4B TUBG1 TUG1 TWIST1 TXN TXN2 TYMP TYMS TYR UBE2C UBE2D3 UBE2N UCHL1 UCK2 UFM1 UGCG UGGT1 UGT1A1 UGT1A10 UGT1A3 UGT1A4 UGT1A5 UGT1A6 UGT1A7 UGT1A8 UGT1A9 UGT2B10 UGT2B7 UHRF1 UMPS UNC45A UPP1 USH2A USO1 USP22 VAV3 VCAM1 VCP VDAC1 VDR VEGFA VIM VIP VKORC1 VPS4B VTN WASF1 WDR1 WDR44 WDR62 WEE1 WNT1 WNT3A WNT5A WT1 XCL1 XDH XIAP XPA XPC XPO1 XRCC1 XRCC3 XYLT1 YAP1 YBX1 YEATS4 YRDC YWHAZ YY1 ZAP70 ZBTB10 ZEB1 ZEB2 ZHX2 ZKSCAN1 ZNF165 ZNF32 ZNF740 ZXDC

Column: 41598_2025_2858_MOESM1_ESM.xlsx-Table_S7-Unnamed_1
Genes (97): ACACB ACVRL1 ADAM10 ALOX12 ALOX5 APEX1 AR AVPR1B BMP2K C5AR1 CACNA1B CACNA1H CCR1 CCR2 CDC25C CDK1 CDK5 CHRNB4 CLK4 CPT2 CSNK2B CTSD CXCR4 CYP3A4 DRD1 DUSP3 DUT EGLN1 ENPP1 ERN1 F13A1 GCK GHSR GLRA1 GLS GPR35 GPR6 GRIA2 GRIN1 HDAC2 HDAC8 HIF1A HPGD HSD11B2 HSD17B10 HSP90AA1 HTR2C IMPDH2 ITGB1 KCNA5 KDM1A KEAP1 KLF5 KLK7 LDHB MAOA MAP2K2 MDM4 MIF NFE2L2 NFKB1 NOX1 NR1I2 NR3C2 NTRK3 P2RX7 PDE3A PDE3B PDGFRA PDGFRB PIK3R1 PIN1 PLA2G2A PLAT PRCP PSMB1 PSMB2 PTK2B PTPN2 QRFPR RORB RXFP1 S1PR5 SCD SCN3A SLC2A1 SLC6A5 SLC9A1 TDP1 TFPI THRA TLR4 TOP2A TRIM24 TTR XDH ZAP70

Column: 41598_2025_2858_MOESM1_ESM.xlsx-Table_S8-Table_S8_STRING_Result_of_PGV-5_and_HGV-5
Genes (48): AKT1 ALOX12 ALOX5 APEX1 APP AR C5AR1 CCR1 CDC25C CDK1 CETP CTSD CXCR4 CYP19A1 CYP3A4 EGFR ENPP1 EP300 GCK GLO1 GLS HDAC2 HIF1A HPGD HSP90AA1 HTR2C IMPDH2 ITGB1 KDM1A KEAP1 KLF5 MAOA MDM4 NFE2L2 NFKB1 NR1I2 NR3C2 P2RX7 PDGFRA PDGFRB PIK3R1 PPARG PTGES PTGS1 PTK2B SLC2A1 STAT3 TLR4

Column: 41598_2025_2858_MOESM1_ESM.xlsx-Table_S8-Unnamed_1
Genes (47): ALOX5 APP AR C5AR1 CCR1 CDC25C CDK1 CETP CTSD CXCR4 CYP19A1 CYP3A4 EGFR EP300 GCK GLO1 HDAC2 HIF1A HPGD HSP90AA1 HTR2C IMPDH2 ITGB1 KDM1A KEAP1 KLF5 MAOA MDM4 NFE2L2 NFKB1 NR1I2 NR3C2 PDE3B PDGFRA PDGFRB PIK3R1 PPARG PTGES PTGS1 PTK2B SLC2A1 STAT3 TLR4 TLR9 TOP2A XDH ZAP70

Column: 41598_2025_2858_MOESM1_ESM.xlsx-Table_S9-Unnamed_1
Genes (12): AKT1 APP AR CXCR4 EGFR EP300 HIF1A HSP90AA1 NFKB1 PPARG STAT3 TLR4
